Paper: PMC12363384 (part 12 of 22)
Gene lists read by software from the paper's tables and supplementary files (Rummagene). Names were converted to human gene symbols, whatever the organism studied; row order is not kept.

Column: FSB2-39-e70951-s005.xlsx-DS4_19-Unnamed_9
Genes (294): ABCD3, ABHD14B, ACO1, ACP1, ACSF2, ACYP1, ADSL, AEBP1, AGAP1, AHCY, AKR7A2, ANPEP, ANXA11, AP1M1, AP1M2, AP2A1, APEX1, APIP, APOO, ARF4, ARFGAP3, ARHGAP1, ARHGDIB, ARL6IP1, ASPN, ASRGL1, ATIC, ATP1B3, ATP5MK, BCAM, BORCS6, BUB3, C2, CAP1, CAVIN1, CBFB, CBR1, CBX1, CCDC6, CCT8, CD47, CD9, CDH11, CFL2, CGN, COMT, COPS2, COPS3, COPS5, COPS6, CORO1B, CPSF6, CRABP1, CRTC1, CSNK2B, CSTF1, CSTF3, CTR9, CTSA, CYC1, DAB2, DAG1, DAP, DAZAP1, DBNL, DBT, DDX19B, DENR, DHRS11, DLD, DNAJB1, DOCK9, DPP4, DPY30, DPYSL3, DSC2, DSG1, DSP, DYNLL1, ECH1, EEA1, EEF1B2, EIF2A, EIF2S3, EIF3B, EIF3F, EIF3K, EIF3L, EIF4H, EIF5B, EMD, EMILIN2, ENAH, ENSA, EPB41L1, EPHX1, ETF1, FAM114A1, FAM120A, FAM151B, FBXO3, FDPS, FER, FKBP4, FN3KRP, FNBP1, FTL, GAPDH, GBA1, GFER, GIPC2, GLRX, GLUD1, GLUL, GMFB, GNAI2, GNPDA2, GPAA1, GTF2F2, HDGFL3, HDHD2, HGS, HMGB3, HSP90AA1, HTRA1, HYI, IK, ILF3, IPO4, IRGQ, IST1, JPT2, KPNA2, KRT18, KRT36, LAMTOR4, LANCL1, LLGL1, LMAN1, LRRFIP1, MANBA, MAPRE1, MCM2, ME2, MIA3, MME, MOB1A, MSH6, MT-CO2, MTAP, MUC13, MYL6, MYOC, NAA15, NAGA, NANS, NDRG2, NDUFA2, NDUFA8, NFKB1, NIBAN1, NMRAL1, NONO, NQO2, NRAS, OLFML3, PABPN1, PAFAH1B1, PARK7, PBDC1, PCTP, PDCD5, PDCD6IP, PDCL3, PDHA1, PDLIM5, PEBP1, PENK, PFKP, PFN2, PGP, PGRMC2, PHF5A, PHPT1, PNPO, PPIE, PPM1A, PPP6C, PRDX6, PRKG1, PRMT1, PRMT5, PRPF4, PRPS1, PRPSAP1, PRRC1, PSMA2, PSMB1, PSMC6, PSMD10, PSMD11, PSMD14, PTRHD1, QPRT, RAB18, RAB6A, RALY, RANGAP1, REPS1, REXO2, RHOG, RIDA, ROCK2, RPE, RPL21, RPRD1B, RPS15A, RPS26, RPS3A, RUVBL2, SAA4, SACM1L, SARS1, SDHA, SEC61A1, SELENBP1, SERPINB1, SERPINB5, SERPINB6, SF3A1, SF3B3, SFRP1, SLC31A1, SLC7A4, SMYD5, SNRPB, SNRPF, SNX1, SNX3, SORBS1, SORD, SPTBN1, SQOR, SRI, SRSF5, SSB, ST14, STOM, STRAP, STUB1, SUN2, SUPT5H, SVIL, SYNM, TALDO1, TBC1D20, TCAF2, TCOF1, TFG, TGFBI, TGM2, TIAL1, TKFC, TLE1, TMED7, TMEM68, TNS1, TNS2, TOMM20, TP53BP1, TPM4, TSG101, TTLL12, TUBB2B, TXN, TXNDC12, TXNDC17, TXNDC5, UBA6, UBE2D2, UBE2F, UBE2M, UFM1, UPF1, UQCRB, UQCRFS1, UROD, VBP1, VTA1, WBP2, WDR5, YTHDF3, ZC3HAV1, ZNF207

Column: FSB2-39-e70951-s005.xlsx-DS4_21-Unnamed_2
Genes (903): A2M, AARSD1, ABHD10, ABI1, ABI3BP, ABLIM1, ACAD11, ACADVL, ACAT2, ACBD5, ACE, ACOT9, ACOX1, ACSL4, ACSS2, ACTBL2, ACTN4, ACTR1A, ADAM10, ADAM12, ADAMDEC1, ADAMTS13, ADAMTSL4, ADAR, ADGRA2, ADM, ADO, ADPRH, ADRM1, AFAP1L2, AFG3L2, AGRN, AHCTF1, AHI1, AHSP, AIP, AKAP8L, AKT1, AKT2, ALDH18A1, ALDH3A2, ALPL, AMDHD2, AMY2A, ANGPTL2, ANGPTL3, ANK2, ANK3, ANKRD17, ANXA10, ANXA2, ANXA4, ANXA8, AP2A2, APCS, APPL2, ARF4, ARG1, ARHGAP45, ARHGEF37, ARHGEF9, ARID1B, ARL1, ARL6IP5, ARL8A, ARL8B, ARMCX3, ARPP19, ARSA, ARSB, ASF1A, ASPM, ASPSCR1, ATG16L1, ATG4A, ATIC, ATOX1, ATP2B4, ATP5F1C, ATP5F1E, ATP5MF, ATP5MK, ATP5PB, ATP5PO, ATP6V1A, ATP6V1D, AXL, AZGP1, AZU1, B3GALT6, BABAM1, BAIAP2, BCL2, BCL2L1, BDH1, BDH2, BLOC1S2, BMP1, BORCS5, BPHL, BRCC3, BRD4, BTD, BTF3L4, BYSL, C4A, C5, C6, C8A, C8B, CA2, CAB39L, CACNA2D1, CADM1, CADM4, CALML5, CAMK2B, CAMK2D, CAND1, CAP2, CAPN5, CASC3, CASP3, CAV2, CC2D1A, CCAR2, CCDC110, CCDC171, CCDC22, CCDC25, CCDC93, CCL8, CCT3, CD14, CD276, CD34, CD55, CD58, CD74, CD93, CD99, CD99L2, CDC42BPB, CDC42EP4, CDH19, CDH2, CDH6, CDR2L, CEACAM1, CELF2, CETN2, CFAP20, CFD, CGREF1, CHCHD4, CHERP, CHL1, CHMP2A, CHMP3, CHMP4A, CIAPIN1, CKAP4, CLDN4, CLIC1, CLIP2, CLMN, CLN5, CLTC, CNOT10, CNST, CNTF, COA3, COG1, COL11A1, COL11A2, COL12A1, COL6A1, COL6A3, COLEC11, COLEC12, COMMD2, COMMD3, COMMD9, COPA, COPZ2, CORO2B, COX6A1, COX7B, CPN1, CPN2, CPNE3, CPOX, CPSF2, CREBBP, CREM, CRIPT, CRPPA, CRTC1, CRYM, CSAD, CSE1L, CSF1R, CSK, CSN1S1, CSN2, CSNK2A1, CSTF2, CTBP1, CTBP2, CTDSP1, CTNNBL1, CTSB, CTSC, CTSS, CUL2, CUL3, CXCL10, CXCL6, CYBB, CYCS, CYP27A1, CYP51A1, DAD1, DARS2, DBR1, DBT, DCAF7, DCAF8, DCTN5, DDX17, DDX19B, DDX31, DDX3X, DDX41, DEK, DGKA, DHRS4, DHRS7, DHX15, DHX29, DHX30, DHX36, DLAT, DLG3, DNAJA4, DNAJB11, DNAJB2, DNASE2, DNMT3A, DOCK7, DOCK9, DPP3, DR1, DRG2, DSG1, DUSP28, DUT, DYNC1LI1, EFNB2, EGFR, EHD4, EIF2B1, EIF2B5, EIF4E2, EIF5A, EIPR1, ELMO2, ELOA, EMC8, EMILIN1, EMILIN3, EML2, ENPP1, ENPP2, ENPP4, ENPP5, EPB41L3, EPN1, ERAP1, ERAP2, ERBIN, ERC1, ERCC5, ERI3, ETF1, ETHE1, EVL, EVPL, EXOC1, EXOC8, EXOSC7, EXOSC9, F12, F13A1, F13B, F9, FAF1, FAHD2B, FAM107B, FAM114A2, FAM120C, FAM20C, FAM3C, FAM3D, FAM50A, FAP, FAT1, FBN1, FBP1, FBXO17, FCGBP, FDFT1, FGD1, FGL2, FHL2, FKBP5, FKBP9, FLII, FLOT1, FLT4, FN1, FOLR1, FRY, FSIP2, FSTL1, FTSJ3, FUBP3, FURIN, FXR1, FYB2, FYCO1, GABPB1, GALK2, GALNT2, GALT, GAMT, GANAB, GARNL3, GATAD2A, GBA1, GBF1, GCLM, GCN1, GDI1, GEN1, GET3, GGA1, GGA2, GGH, GIT2, GJA1, GLG1, GLYR1, GM2A, GMFB, GMFG, GNAI1, GNAI2, GNAO1, GNAS, GNPTG, GOLGA2, GOLM1, GON7, GOSR2, GOT1, GP2, GPLD1, GPX3, GRAMD4, GRN, GSKIP, GSN, GSTA1, GTF2A2, GUCY2D, H2AC18, HABP2, HBB, HDAC7, HDDC2, HDGF, HEBP2, HEXA, HK1, HMGCL, HMGN5, HNRNPH2, HNRNPR, HNRNPUL1, HNRNPUL2, HOOK3, HPCAL1, HSBP1, HSCB, HSD17B13, HSPB1, HSPBP1, HSPE1, HSPG2, HTATIP2, HYOU1, ICAM1, ICOSLG, IDE, IER3IP1, IFIT5, IFT81, IGF2R, IGFBP5, ILKAP, INPP1, IPO4, IQGAP1, IRF2BP2, IRF3, ISCU, ISYNA1, ITGB1, ITIH3, ITPA, ITPKA, ITPR1, KHK, KIF2A, KIT, KLC2, KLKB1, KMT2A, KRT1, KRT5, KRT6A, KRT73, KRT75, KRT78, KRT84, LAMB1, LAMTOR1, LAMTOR4, LARS1, LCTL, LGALS9, LGALSL, LHPP, LIMD1, LPCAT1, LRRC47, LRRK1, LUC7L, LUC7L2, LUC7L3, LY6G6C, LYAR, LYPLAL1, MACF1, MAGOHB, MAN2B1, MAN2C1, MANBA, MAP1A, MAP1B, MAP1S, MAP2K2, MAP4, MAPDA, MAPK1, MAPK3, MAPRE3, MASP1, MATN2, MBNL1, MCCC1, MCM4, MCU, MDH1, MDH2, MECR, METTL26, MFF, MGAM2, MGAT2, MIA2, MICAL3, MID1, MINAR1, MINDY1, MME, MMRN2, MMS19, MMUT, MOB4, MPHOSPH10, MPP7, MRC2, MRPS18A, MSH6, MSI2, MST1, MT-CO2, MTDH, MTHFS, MTX1, MVD, MX1, MXRA7, MYH14, MYLK, MYT1L, NAA10, NAA25, NAGA, NAGLU, NAPA, NARS1, NCBP1, NDRG3, NDRG4, NDUFA10, NDUFA6, NDUFA8, NDUFA9, NDUFB7, NDUFS2, NDUFS5, NDUFS8, NECTIN1, NEK9, NELFB, NELL2, NEO1, NES, NFIC, NFKB1, NHLRC3, NKTR, NLE1, NLRP1, NME3, NOAZFP, NOLC1, NOP14, NOP56, NOTCH2, NOTCH3, NPNT, NRBP1, NSUN2, NT5C2, NUBP1, NUCB2, NUDC, NUDCD1, NUDCD2, NUDT16, NUMA1, NUP133, NUP50, NUP62, NUP88, NXN, NXT2, OAF, OCLN, OGN, OSGEP, OSTF1, OTUD6B, PAAF1, PACS1, PAF1, PAICS, PALM2AKAP2, PAPLN, PAPSS1, PARVB, PC, PCBP2, PCDH12, PCDH18, PCDHGC3, PCNA, PCYOX1, PDE12, PDLIM1, PDXK, PELP1, PEX14, PEX19, PFDN5, PFKFB2, PGAM2, PGD, PGGT1B, PHF2, PIK3AP1, PINLYP, PIP4P1, PITRM1, PLA2G4A, PLCG1, PLCH1, PLEK, PLEKHA4, PLEKHO2, PLP2, PLPBP, PLTP, PLVAP, PMPCA, PNN, POF1B, POLR2A, POLR2D, POLR2E, POLR2F, POSTN, PPFIA1, PPIG, PPM1B, PPME1, PPP1CC, PPP1R18, PPP1R8, PPP1R9B, PPP2R2A, PPP2R5A, PPP2R5E, PPP4C, PPP4R3B, PRCP, PREB, PRKAR2A, PRKG1, PROC, PRPF3, PRPF31, PRPF6, PRPS2, PRSS8, PSMA3, PSMA6, PSMA7, PSMB10, PSMB2, PSMC6, PSMD10, PSMD5, PSMD8, PSMG1, PTGFRN, PTGS2, PTN, PTP4A1, PTP4A2, PTPN2, PTPRD, PTPRK, PTX3, PUF60, PYCARD, PYGL, RAB1B, RAB21, RAB22A, RAB23, RAB3GAP2, RAB5A, RAB8A, RAB8B, RABGAP1, RABIF, RAC2, RAD50, RAD54L, RAE1, RALB, RALGPS1, RANBP2, RAP1A, RAP1B, RAP2C, RAVER1, RBM10, RBM15, RBM44, RBM47, RCC1, RCOR1, RELA, RELN, RER1, RGS10, RHOG, RIC8A, RNF17, ROBO1, RP2, RPA2, RPL10A, RPL37, RPL9, RPS16, RPS2, RPS27L, RPS6KA5, RPSA, RRAS, RRP12, RUFY1, RWDD1, RWDD4, S100A12, S100A8, S100B, SAFB, SAMHD1, SAMM50, SAT2, SBSN, SCAF8, SCARA5, SCFD1, SCN2A, SCO1, SCRIB, SCUBE3, SDHB, SDHC, SDHD, SEMA4B, SEMA4D, SEPTIN10, SERPINA10, SERPINA5, SERPINA6, SERPINB13, SERPIND1, SERPINH1, SF3B5, SFN, SFPQ, SFTPB, SGCD, SH3BGR, SH3D19, SHBG, SIPA1, SIRT2, SIRT3, SLC25A10, SLC25A4, SLC3A2, SLC44A1, SLC9A1, SMARCA1, SMARCA4, SMARCB1, SMARCC1, SMPDL3B, SMUG1, SNAP23, SNRNP200, SNRNP40, SNX5, SP3, SPARC, SPATS2, SPC24, SPCS2, SPRYD4, SPTBN2, SRC, SRP54, SRP72, SSC5D, SSH3, STAB1, STAG1, STAMBP, STAT1, STAT3, STK38L, STOML2, STRN, STT3A, STX12, STX18, STXBP2, SUCLA2, SULT1E1, SUOX, SUPT6H, SVIL, SYNE1, SYNGR2, SYNJ2BP, TACC1, TACSTD2, TAF15, TAP1, TARS3, TBC1D23, TBC1D4, TBL2, TCP1, TDRD9, TEX264, TGFB1I1, TGM2, THBS1, THTPA, THY1, TIA1, TIMCC, TIMM10, TIMM9, TKT, TLN1, TMED4, TMED9, TMEM132C, TMEM167A, TMEM263, TMX3, TNPO3, TNR, TNS1, TOM1, TOMM20, TOPAZ1, TOR1A, TP53RK, TPM1, TPP2, TRA2B, TRAPPC8, TRIM2, TRIP11, TRMT5, TSG101, TSNAX, TTC19, TUBA4A, TUBB, TUBB1, TUSC3, TXNRD1, U2SURP, UBA5, UBAP2L, UBE2F, UBE2O, UBE4A, UBL5, UBL7, UBLCP1, UBR4, UBXN11, UBXN6, UFL1, UGGT1, UMPS, UNC45A, UNC5D, UPP1, UQCRQ, USP35, USP39, USP4, USP47, USP9X, VAC14, VAMP3, VAMP8, VASN, VASP, VAT1L, VCAN, VNN1, VPS26B, VPS26C, VPS4B, VTI1B, WASHC1, WASL, WDFY1, WDR1, WDR12, WDR44, WDR73, XPO1, XPO7, XRCC1, XYLB, YIPF3, YKT6, YTHDC1, ZC3H13, ZC3HAV1, ZFP91, ZFPL1, ZPR1, ZRANB2

Column: FSB2-39-e70951-s005.xlsx-DS4_23-Unnamed_2
Genes (506): A2M, AAK1, AAMP, AARSD1, ABHD10, ABHD16A, ABLIM1, ACAN, ACBD5, ACSL4, ACSS2, ACTBL2, ADAM12, ADAMTS13, ADD1, ADGRA2, ADM, ADO, ADPRH, AGAP1, AHCTF1, AHI1, AIP, AKT2, ALDH3A2, ALDOB, ALPL, AMY2A, ANK2, ANXA10, ANXA2, ANXA3, ANXA4, ANXA8, AOC3, APCS, APOC3, ARG1, ARHGAP45, ARHGEF1, ARHGEF37, ARID1B, ARL8B, ARPP19, ARSA, ASPA, ASPSCR1, ATG4A, ATIC, ATOX1, ATP1B3, ATP2B1, ATP5F1A, ATP5MF, ATP6V1A, ATP6V1D, AZU1, B4GAT1, BABAM1, BAG1, BCAS2, BDH1, BLOC1S2, BOD1L1, C1QA, C1QC, C4A, C4BPA, C5, CA1, CAD, CAMK2B, CAP2, CC2D1A, CCAR2, CCDC43, CCL14, CCL8, CCS, CCT3, CD34, CD93, CD99, CD99L2, CDC42EP4, CDH19, CDH2, CDSN, CELF2, CETN2, CFD, CGREF1, CHERP, CHID1, CHL1, CIAPIN1, CLMN, CLN5, COG1, COL11A2, COL6A2, COL6A3, COMMD3, COMMD4, COMMD9, COPG2, COX15, COX7B, COXFA4, CPB2, CPN2, CPNE1, CPSF2, CPXM1, CREBBP, CSF1R, CSN1S1, CSN2, CTBP1, CTDSP1, CTSB, CTSC, CTSL, CTSZ, CXCL2, CXCL6, CYB5R3, CYBB, CYCS, DAB2, DBN1, DBT, DCTN5, DDOST, DDX31, DEK, DGKA, DHRS7, DHX29, DHX30, DNAJA4, DNPH1, DOCK7, DPYS, DR1, DRG2, DUSP28, DYNC1H1, EDC4, EHD4, EIF4E2, ELMO2, ELP1, EMC8, EMILIN3, ENO2, EPHB3, EPN1, ERAP2, ERBIN, ERI3, EXOC1, F13B, F9, FADS2, FAF1, FAM120C, FAM162A, FAM20C, FAM3D, FAP, FAT1, FCGBP, FDX1, FER, FGA, FGB, FGFR1, FKBP10, FKBP11, FKBP9, FLII, FLOT1, FN1, FOXRED2, FRY, FRZB, FSIP2, FSTL1, FTSJ3, FUNDC2, FYB2, GANAB, GARNL3, GATAD2A, GBP6, GEN1, GIPC1, GNA11, GNMT, GNPNAT1, GNPTG, GPX3, GRN, GSTA1, GSTA2, GTF2A2, GUCY2D, GXYLT1, HBB, HDGFL2, HGD, HNRNPL, HNRNPR, HNRNPUL1, HNRNPUL2, HPCAL1, HSCB, HSD17B13, HSPB7, HSPBP1, HTATIP2, IARS2, IDE, IDH3B, IER3IP1, IFIT3, IFT81, IMPG2, INO80D, INPP1, IRAG1, IRF2BPL, IRF3, ISCU, ITGA2, ITIH1, ITPA, ITPKB, JCHAIN, KLC2, KLK1, KLKB1, KMT2A, KPLCE, KRT6A, KRT73, KRT84, KYAT1, LECT2, LEO1, LPCAT1, LRG1, LRRC57, LY6G6C, LYZ, MACF1, MAGOHB, MAP1S, MAP2K2, MAPRE3, MASP1, MATN2, MAVS, MBLAC1, MBOAT2, MCM3, MECR, MELTF, METTL26, MFAP5, MFF, MFGE8, MGAM2, MGST1, MID1, MMP2, MMRN2, MMS19, MMUT, MPP7, MT-CO2, MT-CO3, MT1A, MT1E, MTHFR, MUC13, MVD, MYH9, MYO1C, MYOD1, NCAM1, NDRG4, NDUFA9, NDUFB7, NDUFS2, NDUFS8, NECTIN1, NECTIN3, NELL2, NFKB1, NHERF2, NHP2, NIPSNAP3A, NLE1, NLRP1, NMT1, NOP2, NOP56, NOTCH3, NRDC, NSDHL, NUBP1, NUCB1, NUDT14, NUP133, NUP210, NXT2, OCLN, ODF2, OGFR, OGN, OMD, PAPSS1, PARVB, PC, PCBP2, PDCD7, PDE12, PDHA1, PDXK, PFDN4, PFKP, PGGT1B, PHB1, PHF2, PIK3AP1, PINLYP, PLCH1, PLEK, PLEKHA4, PLEKHO2, PLPBP, PLTP, PLXNB2, PMPCA, POR, POSTN, PPFIA1, PPIL4, PPP1R8, PPP2R5A, PPP4R3B, PRKG1, PROC, PRPF3, PRPF31, PRPF38A, PRPF6, PRRC2C, PSAP, PSMA3, PSMB10, PTER, PTGDS, PTK2, PTN, PTP4A2, PTPN2, PTPRD, QKI, RAB1B, RAB22A, RAB23, RAB3GAP2, RAB8B, RABEPK, RAC2, RAD50, RAD54L, RALGPS1, RAP1B, RBM14, REEP3, RELA, RELN, RIC8A, RNMT, RPS27L, RSRC2, RUFY1, S100A12, SACM1L, SAP18, SCARA5, SCN2A, SCRIB, SCRN3, SCUBE2, SCUBE3, SDCBP, SDHB, SDHD, SEC22B, SEL1L, SEMA4B, SEMA4D, SEPTIN10, SEPTIN5, SERPINB13, SERPIND1, SF3B6, SFN, SFTPB, SGCD, SH3D19, SHBG, SIRT3, SIRT5, SKIC8, SLC3A2, SLC44A2, SMAD4, SMARCA1, SMARCA4, SMARCB1, SMPDL3A, SMPDL3B, SMUG1, SNRNP200, SNRPC, SORBS3, SPATS2, SPCS3, SPRYD4, SRP54, SRP9, SRRT, STAMBP, STX4, STXBP2, SULT1A1, SUMF2, SUOX, SYCE2, SYNE1, SYNJ2BP, TACSTD2, TAF15, TAP1, TBC1D17, TG, TGFBR3, TGM1, THBS1, THNSL1, THTPA, THY1, TIA1, TIE1, TIMM9, TIMP1, TKT, TM9SF2, TMEM132C, TMEM167A, TMEM256, TMEM263, TMX1, TMX3, TNS1, TNS3, TOR1A, TRA2B, TRIO, TTC1, TUBB1, TUSC3, TXNL4A, TXNRD1, UBE4A, UBTF, UFL1, UNC5D, UQCRC2, UQCRQ, USP15, USP39, USP4, USP9X, VAC14, VAMP3, VASN, VCAN, VPS26B, VTI1A, VTI1B, WASL, WDFY1, WDR44, YIPF3, YLPM1, ZC3H13, ZFP91, ZFPL1, ZNF354A

Column: FSB2-39-e70951-s005.xlsx-DS4_25-Unnamed_2
Genes (664): A2M, ABHD10, ABHD16A, ABI1, ABI3BP, ABLIM1, ABR, ACADVL, ACOT9, ACTN4, ACTR1A, ADAM10, ADAM12, ADAMDEC1, ADAMTSL4, ADAR, ADGRE5, ADM, ADSL, ADSS2, AGRN, AHSP, AIMP2, AKAP8L, AKT1, AKT2, ALDH18A1, AMDHD2, ANGPTL2, ANK2, ANK3, ANKRD17, ANXA10, AOX1, APOD, APPL2, ARHGEF1, ARHGEF9, ARIH1, ARL1, ARL2BP, ARL6IP5, ARSB, ASF1A, ASPA, ASPM, ATG16L1, ATG5, ATOX1, ATP2B1, ATP2B4, ATP5F1A, ATP5F1C, ATP6V1A, ATXN10, AXL, B3GALT6, B4GAT1, BAG1, BAIAP2, BBS9, BCAS2, BCL2L1, BDH2, BLOC1S2, BMP1, BOD1L1, BORCS5, BPHL, BRD4, BTF3L4, C1QC, C6, C8A, CA1, CAB39L, CACNA2D1, CAD, CADM4, CALB1, CALML5, CAMK2B, CAMK2D, CAND1, CAPN5, CASP3, CAV2, CCDC110, CCDC171, CCDC22, CCDC25, CCDC43, CCDC93, CCL14, CCL8, CCS, CD14, CD276, CD300LG, CD58, CD74, CD93, CD99L2, CDC42BPB, CDH6, CDKN2AIP, CDR2L, CEACAM1, CELF2, CFAP20, CFH, CHCHD4, CHID1, CHMP2A, CHMP3, CHMP4A, CLDN4, CLIP2, CLMN, CNOT10, CNOT7, CNST, COA3, COL11A1, COL12A1, COL4A1, COL5A1, COL5A3, COL6A2, COLEC11, COLEC12, COMMD2, COPG2, COPZ2, CORO2B, COX15, CPB2, CPN1, CPNE3, CPOX, CPT2, CPXM1, CRIPT, CRPPA, CRYM, CSAD, CSK, CSTF2, CTBP1, CTBP2, CTNNBL1, CTSL, CTSZ, CUL1, CUL3, CXCL2, CYGB, CYP27A1, DAB2, DBH, DCAF7, DCAF8, DCTN5, DDOST, DDX17, DDX19B, DDX3X, DDX41, DENND4C, DHRS4, DHX16, DHX30, DHX36, DIABLO, DLAT, DNAJA3, DNAJB11, DNAJB2, DNMT3A, DOCK7, DOCK9, DPP3, DPP9, DPYS, DRG1, DUSP28, DUT, DYM, DYNC1LI1, EFEMP2, EFNB2, EGFR, EIF2B1, EIF2B5, EIF5A, ELOA, ELP1, EMILIN3, EML2, ENPP1, ENPP2, ENPP4, ENY2, EPB41L3, ERAP2, ERCC5, EVL, EXOC8, EXOSC7, EXOSC9, F13A1, F13B, F7, FADS2, FAM107B, FAM50A, FAP, FBN1, FBXO17, FBXO3, FDX1, FGD1, FGFR1, FGL2, FHL2, FKBP10, FLT4, FN1, FOLR1, FOXRED2, FRZB, FTSJ3, FUBP3, FUNDC2, FXR1, FYCO1, GABPB1, GALK2, GALT, GAMT, GAS6, GBA1, GBF1, GBP1, GBP6, GCC2, GCLM, GCN1, GDI1, GGA1, GGA2, GGH, GIT2, GJA1, GLG1, GLYR1, GMFG, GNA11, GNAI1, GNAI2, GNAO1, GNAS, GNPNAT1, GOLGA2, GOLM1, GOLPH3, GOSR1, GOSR2, GPAA1, GPLD1, GRAMD4, GSKIP, GSN, GSTA1, GUCY2D, H2AC18, HBB, HDAC7, HDDC2, HDGF, HDGFL2, HEBP2, HEXA, HK1, HMGCL, HMGN5, HNRNPH2, HNRNPR, HNRNPUL2, HOOK3, HS1BP3, HSBP1, HSCB, HSD17B11, HSPA9, HSPE1, HSPG2, ICAM1, ICOSLG, IDE, IFIT5, ILKAP, INO80D, IPO4, IQGAP1, IRF2BP2, IRF2BPL, ISYNA1, ITGA2, ITGB1, ITIH3, ITPKA, ITPKB, ITPR1, IVD, KARS1, KDM1A, KIF2A, KIFBP, KPNA3, KRT5, KRT74, KRT78, KYAT1, LAMB1, LAMTOR4, LBR, LCTL, LGALSL, LHPP, LIMD1, LRRC57, LRRK1, LUC7L, LYAR, LYPLAL1, LYZ, MACF1, MAD1L1, MAGED2, MAN2A1, MAN2B1, MANBA, MAPRE3, MAVS, MBLAC1, MBNL1, MBOAT2, MCCC1, MCFD2, MCU, MDH1, MDH2, MECP2, MELTF, MEPCE, MFAP5, MGAT2, MICAL3, MINAR1, MME, MMP2, MOB4, MPHOSPH10, MPP7, MSH6, MST1, MT-CO2, MTDH, MTHFS, MTX1, MX1, MYH11, MYH14, MYH9, MYLK, MYO1D, MYT1L, NAA10, NAPA, NCAM1, NCBP1, NCBP2, NDRG3, NDUFB1, NDUFB10, NDUFV2, NECTIN1, NEK9, NELFB, NELL2, NEO1, NHERF2, NHLRC3, NHP2, NIPSNAP3A, NKTR, NLE1, NME3, NOAZFP, NOP14, NOTCH2, NOTCH3, NPNT, NSUN2, NT5C2, NUCB2, NUDCD1, NUDCD2, NUDT12, NUDT15, NUDT16, NUMA1, NUP210, NUP50, NUP62, NUP88, NXN, OAF, OGFR, OIT3, OSGEP, OSTF1, OTUD6B, PAF1, PAICS, PALM2AKAP2, PAPLN, PAPSS1, PBRM1, PCDH12, PCDH18, PCDHGC3, PDE12, PDHA1, PDLIM1, PDXK, PELP1, PEX14, PEX19, PFDN4, PFDN5, PFKFB2, PGAM2, PGD, PIP4P1, PITRM1, PLA2G4A, PLCG1, PLEKHO2, PLG, PLP2, PLPBP, PLVAP, PNN, POF1B, POLR2A, POLR2D, POLR2F, POR, PPFIA1, PPIG, PPIL4, PPM1B, PPME1, PPP1CC, PPP1R18, PPP1R1B, PPP1R9B, PPP2R5A, PPP2R5E, PPP4C, PRCP, PRPF38A, PRPS2, PRSS8, PSMA6, PSMA7, PSMC6, PSMD10, PSMD8, PSMG1, PTGDS, PTP4A1, PTPRK, PTX3, PYGL, QKI, RAB21, RAB5A, RAB8A, RABEPK, RABGAP1, RAD50, RANBP2, RAP1A, RAP2C, RAVER1, RBM10, RBM14, RBM15, RBM47, RCN3, RCOR1, REEP3, RER1, RHOG, RNMT, ROBO1, RP2, RPA2, RPS2, RPS28, RPS6KA5, RPSA, RRAS, RRP12, RSRC2, RWDD1, RWDD4, S100A8, SAMM50, SAP18, SAT2, SCAF8, SCARA5, SCFD1, SCUBE3, SDCBP, SDHD, SEPTIN10, SEPTIN5, SERPINA10, SERPINA11, SERPINA5, SF3B5, SFPQ, SH3D19, SHBG, SIPA1, SIRT2, SIRT5, SLC25A1, SLC25A10, SLC25A4, SLC35F6, SLC3A2, SLC44A1, SMAD4, SMARCC1, SMUG1, SNAP23, SNRNP40, SNX5, SORBS3, SORD, SP3, SPARC, SPC24, SPCS2, SPTBN2, SRC, SRP54, SRP72, SRP9, SSC5D, SSH3, SSR1, SSU72, STAB1, STAG1, STAT3, STK38L, STRN, STT3A, STX12, STX18, STX4, STXBP2, SUCLA2, SULT1E1, SUMF2, SUOX, SUPT6H, SYCE2, TACC1, TAGLN2, TARS3, TBC1D13, TBC1D17, TBC1D4, TBL2, TCP1, TDRD9, TEX264, TFRC, TGFB1I1, TGM1, TGM2, THTPA, TIMM10, TLN1, TMEM167A, TMEM256, TMX1, TNPO3, TNS3, TOMM20, TOPAZ1, TPD52L1, TRAPPC8, TREML1, TRIM2, TRIM32, TRIO, TRIP11, TRMT5, TSG101, TSLIG1, TSNAX, TTC19, TUBA4A, TUSC3, TXNL4A, TXNRD1, UBE2A, UBE2D4, UBE2F, UBE2O, UBL5, UBL7, UBLCP1, UBR4, UBXN11, UGGT1, UMPS, UNC45A, UPK1B, UPP1, UQCRC2, USP15, USP35, USP4, USP47, USP9X, VAMP3, VAMP8, VARS1, VASP, VAT1L, VNN1, VPS26C, VTI1A, WASHC1, WDR1, WDR12, WDR18, WTAP, XPO7, YKT6, YTHDC1, ZFP91, ZPR1, ZRANB2

Column: FSB2-39-e70951-s005.xlsx-DS4_27-Unnamed_5
Genes (617): A2M, ABI1, ACAD11, ACADVL, ACAT2, ACE, ACOT9, ACOX1, ACTN4, ACTR1A, ADAM10, ADAMDEC1, ADAMTSL4, ADAR, ADIRF, ADRM1, AFAP1L2, AFG3L2, AGRN, AHSP, AKAP8L, AKAP9, AKT1, ALDH18A1, AMDHD2, ANGPTL2, ANGPTL3, ANKRD17, AP2A2, APPL2, ARF4, ARHGEF9, ARL6IP5, ARL8A, ARMCX3, ARSB, ASF1A, ASPM, ATG16L1, ATP2B4, ATP5F1C, ATP5F1E, ATP5MK, ATP5PB, ATP5PO, AXL, AZGP1, B3GALT6, BAIAP2, BCL2, BCL2L1, BDH2, BMP1, BORCS5, BPHL, BRCC3, BRD4, BTD, BTF3L4, BYSL, C6, C8A, C8B, CA2, CAB39L, CACNA2D1, CADM1, CADM4, CALML5, CAMK2D, CAND1, CAPN5, CASC3, CASP3, CAV2, CBR1, CCDC110, CCDC171, CCDC22, CCDC25, CCDC93, CCN3, CD14, CD276, CD55, CD58, CD74, CDC42BPB, CDH6, CDR2L, CEACAM1, CFAP20, CHCHD4, CHGA, CHMP2A, CHMP3, CHMP4A, CKAP4, CLDN4, CLHC1, CLIC1, CLIC5, CLIP2, CLTC, CNOT10, CNST, CNTF, COA3, COL11A1, COL12A1, COL15A1, COL6A1, COLEC11, COLEC12, COMMD2, COPA, COPZ2, CORO2B, COX6A1, CPN1, CPNE3, CPOX, CREM, CRIP1, CRIPT, CRPPA, CRTC1, CRYM, CSAD, CSE1L, CSK, CSNK2A1, CSTB, CSTF2, CTBP2, CTNNBL1, CTSS, CUL2, CUL3, CUTA, CUX1, CXCL10, CYP27A1, CYP51A1, DAD1, DARS2, DBR1, DCAF7, DCAF8, DDX17, DDX19B, DDX3X, DDX41, DHRS4, DHX15, DHX36, DLAT, DLG3, DNAJB11, DNAJB2, DNASE2, DNMT3A, DOCK9, DPP3, DSG1, DTD2, DUT, DYNC1LI1, EFNB2, EGFR, EIF2B1, EIF2B5, EIF5A, EIPR1, ELOA, EMILIN1, EML2, ENPP1, ENPP2, ENPP4, ENPP5, EPB41L3, EPM2AIP1, ERAP1, ERC1, ERCC5, ETF1, ETHE1, EVL, EVPL, EXOC8, EXOSC7, EXOSC9, F12, F13A1, FAM107B, FAM114A2, FAM3C, FAM50A, FBN1, FBP1, FBXO17, FDFT1, FGD1, FGL2, FHL2, FKBP5, FLT4, FOLR1, FUBP3, FURIN, FXR1, FYCO1, GABPB1, GALK2, GALNT2, GALT, GAMT, GBA1, GBF1, GCLM, GCN1, GDI1, GET3, GGA1, GGA2, GGACT, GGH, GIT2, GJA1, GLG1, GLYR1, GM2A, GMFB, GMFG, GNAI1, GNAI2, GNAO1, GNAS, GOLGA2, GOLM1, GON7, GOSR2, GOT1, GP2, GPLD1, GRAMD4, GSKIP, GSN, GSTT2, GTF2I, H2AC21, HABP2, HDAC7, HDDC2, HDGF, HEBP2, HEG1, HEXA, HK1, HMGCL, HMGN5, HNRNPH2, HOOK3, HSBP1, HSPB1, HSPE1, HSPG2, HYOU1, ICAM1, ICOSLG, IFIT5, IGF2R, IGFBP5, IL1RAP, ILKAP, INPP5A, IPO4, IQGAP1, IRF2BP2, ISYNA1, ITGB1, ITIH3, ITPKA, ITPR1, KHK, KIF2A, KIT, KRT1, KRT5, KRT75, KRT78, LAMB1, LAMTOR1, LAMTOR4, LARS1, LCN1, LCTL, LGALS9, LGALSL, LHPP, LIMD1, LRRC47, LRRK1, LUC7L, LUC7L3, LYAR, LYPLAL1, MAN2B1, MAN2C1, MANBA, MAP1A, MAP1B, MAP4, MAPDA, MAPK1, MAPK3, MBNL1, MCCC1, MCM4, MCU, MDH1, MDH2, MGAT2, MIA2, MICAL3, MINAR1, MINDY1, MME, MOB4, MOSPD2, MPHOSPH10, MRC2, MRPS18A, MSH6, MSI2, MST1, MTDH, MTHFS, MTX1, MX1, MXRA7, MYH14, MYLK, MYT1L, NAA10, NAA25, NAGA, NAGLU, NAPA, NARS1, NCBP1, NDRG3, NDUFA10, NDUFA6, NDUFA8, NDUFS5, NEK9, NELFB, NEO1, NES, NFIC, NHLRC3, NKTR, NME3, NOAZFP, NOLC1, NOP14, NOTCH2, NPNT, NRBP1, NSUN2, NT5C2, NUCB2, NUDC, NUDCD1, NUDCD2, NUDT16, NUMA1, NUP50, NUP62, NUP88, NXN, OAF, OSGEP, OSTF1, OTUD6B, PAAF1, PACS1, PAF1, PAICS, PALM2AKAP2, PAPLN, PCDH12, PCDH18, PCDHGC3, PCNA, PCTP, PCYOX1, PDLIM1, PELP1, PEX14, PEX19, PFDN5, PFKFB2, PGAM2, PGD, PHLDB2, PIP4P1, PITRM1, PLA2G4A, PLCG1, PLP2, PLVAP, PNN, POF1B, POLR2A, POLR2D, POLR2E, POLR2F, PPIG, PPM1B, PPME1, PPP1CC, PPP1R18, PPP1R9B, PPP2R2A, PPP2R5E, PPP4C, PRCP, PREB, PRKAR2A, PRPS2, PRSS8, PSMA6, PSMA7, PSMB2, PSMC6, PSMD10, PSMD5, PSMD8, PSMG1, PTGFRN, PTGS2, PTP4A1, PTPRK, PTPRM, PTX3, PUF60, PYCARD, PYGL, RAB21, RAB5A, RAB8A, RABGAP1, RABIF, RAE1, RALB, RANBP2, RAP1A, RAP2C, RAVER1, RBM10, RBM15, RBM44, RBM47, RCC1, RCOR1, RER1, RGS10, RHOG, RING1, RNF17, ROBO1, RP2, RPA2, RPL10, RPL10A, RPL18, RPL37, RPL9, RPS16, RPS2, RPS6KA5, RPSA, RRAS, RRP12, RWDD1, RWDD4, S100A8, S100B, SAFB, SAMHD1, SAMM50, SAT2, SBSN, SCAF8, SCFD1, SCO1, SDHC, SERF2, SERPINA10, SERPINA5, SERPINA6, SERPINH1, SF3B5, SFPQ, SH3BGR, SIPA1, SIRT2, SLC25A10, SLC25A25, SLC25A4, SLC44A1, SLC9A1, SMARCC1, SMARCC2, SNAP23, SNRNP40, SNX5, SP3, SPARC, SPC24, SPCS2, SPTBN2, SRC, SRP72, SSC5D, SSH3, STAB1, STAG1, STAT1, STAT3, STK38L, STOML2, STRN, STT3A, STX12, STX18, SUCLA2, SULT1E1, SUPT6H, SVIL, SYNGR2, TACC1, TACC2, TARS3, TBC1D23, TBC1D4, TBL2, TCP1, TDRD9, TEX264, TGFB1I1, TGM2, THBS1, THOC2, TIMCC, TIMM10, TLN1, TMED4, TMED9, TNPO3, TNR, TOM1, TOMM20, TOPAZ1, TP53RK, TPM1, TPP2, TRAPPC8, TRIM2, TRIP11, TRMT5, TSG101, TSNAX, TTC19, TTR, TUBA4A, TUBB, U2SURP, UBA5, UBAP2L, UBE2F, UBE2O, UBL4A, UBL5, UBL7, UBLCP1, UBR4, UBXN11, UBXN6, UGGT1, UMPS, UNC45A, UPP1, USP35, USP47, VAMP8, VASP, VAT1L, VPS26C, VPS4B, WASHC1, WDR1, WDR12, WDR73, XPO1, XPO7, XRCC1, XYLB, YKT6, YTHDC1, ZC3HAV1, ZC3HAV1L, ZPR1, ZRANB2

Column: FSB2-39-e70951-s005.xlsx-DS4_27-Unnamed_7
Genes (340): A2M, AARSD1, ABHD10, ABLIM1, ACBD5, ACSL4, ACSS2, ACTBL2, ADAM12, ADGRA2, ADM, ADO, ADPRH, AHCTF1, AHI1, AIP, AKT2, ALDH3A2, ALPL, AMY2A, ANXA10, ANXA2, ANXA4, ANXA8, APCS, ARF6, ARG1, ARHGAP45, ARHGEF37, ARID1B, ARL8B, ARPP19, ARSA, ASPSCR1, ATG4A, ATIC, ATOX1, ATP5MF, ATP6V1A, ATP6V1D, AZU1, BABAM1, BDH1, BLOC1S2, BRK1, C4A, C5, CAMK2B, CAP2, CARM1, CC2D1A, CCAR2, CCL8, CCT3, CD34, CD93, CD99, CD99L2, CDC42EP4, CDH19, CDH2, CELF2, CETN2, CFD, CGREF1, CHERP, CHL1, CIAPIN1, CLMN, CLN5, COASY, COG1, COL11A2, COL6A3, COMMD3, COMMD9, COX7B, CPN2, CPSF2, CRACR2B, CREBBP, CSF1R, CSN1S1, CSN2, CTBP1, CTDSP1, CTSB, CTSC, CXCL6, CYBB, CYCS, DBT, DCTN5, DDX31, DEK, DGKA, DHRS7, DHX29, DHX30, DNAH17, DNAJA4, DOCK7, DR1, DRG2, DUSP28, EHD4, EIF4E2, ELMO2, EMC8, EMILIN3, EPHA6, EPN1, ERAP2, ERBIN, ERI3, EXOC1, F13B, F9, FAF1, FAM120C, FAM20C, FAM3D, FAP, FAT1, FCGBP, FKBP9, FLII, FLOT1, FN1, FRY, FSIP2, FSTL1, FTSJ3, FYB2, GANAB, GARNL3, GATAD2A, GC, GEN1, GNPTG, GPX3, GRN, GSTA1, GTF2A2, GUCY2D, HBB, HNRNPR, HNRNPUL1, HNRNPUL2, HPCAL1, HSCB, HSD17B13, HSPBP1, HTATIP2, IDE, IER3IP1, IFT81, IGFALS, INPP1, IRF3, ISCU, ITPA, KLC2, KLKB1, KMT2A, KRT13, KRT6A, KRT73, KRT84, LBH, LNPEP, LPCAT1, LY6G6C, MACF1, MAGOHB, MAP1S, MAP2K2, MAPRE3, MASP1, MATN2, MECR, METTL26, MFF, MGAM, MID1, MMRN2, MMS19, MMUT, MPP7, MT-CO2, MTURN, MVD, NDRG4, NDUFA9, NDUFB7, NDUFS2, NDUFS8, NECTIN1, NELL2, NFKB1, NLE1, NLRP1, NOP56, NOTCH3, NUBP1, NUP133, NXT2, OCLN, OGN, PAPSS1, PARVB, PC, PCBP2, PDE12, PDXK, PGGT1B, PHF2, PIK3AP1, PINLYP, PLCH1, PLEK, PLEKHA4, PLEKHO2, PLPBP, PLTP, PMPCA, POSTN, PPFIA1, PPM1F, PPP1R14B, PPP1R8, PPP2R5A, PPP4R3B, PRKG1, PROC, PRPF3, PRPF31, PRPF6, PSMA3, PSMB10, PTN, PTP4A2, PTPN2, PTPRD, QSOX1, RAB1B, RAB22A, RAB23, RAB3GAP2, RAB8B, RAC2, RAD50, RAD54L, RALGPS1, RAP1B, RELA, RELN, RIC8A, RPL35A, RPS27L, RTN1, RUFY1, S100A12, SCARA5, SCN2A, SCRIB, SCUBE3, SDHB, SDHD, SEMA4B, SEMA4D, SEPTIN10, SERPINB13, SERPIND1, SFN, SFTPB, SGCD, SH3D19, SHBG, SIRT3, SLC3A2, SMARCA1, SMARCA4, SMARCB1, SMPDL3B, SMUG1, SNRNP200, SPATS2, SPRYD4, SRP54, STAMBP, STXBP2, SUOX, SYNE1, SYNJ2BP, TACSTD2, TAF15, TAP1, TDRD15, THBS1, THTPA, THY1, TIA1, TIMM9, TKT, TMEM11, TMEM132C, TMEM167A, TMEM263, TMX3, TNPO2, TNS1, TOM1L1, TOR1A, TRA2B, TUBA1A, TUBB1, TUSC3, TXNRD1, UACA, UBE4A, UFL1, UNC5D, UQCRQ, USP39, USP4, USP9X, VAC14, VAMP3, VASN, VCAN, VPS26B, VTI1B, WASL, WDFY1, WDR44, YIPF3, ZC3H13, ZFP91, ZFPL1

Column: FSB2-39-e70951-s005.xlsx-DS4_27-Unnamed_9
Genes (203): AAK1, AAMP, ABHD16A, ACAN, ADD1, AGAP1, ALDOB, ANXA3, AOC3, APOC2, APOC3, ARAF, ARF4, ARHGEF1, ATP1B3, ATP2B1, ATP5F1A, B4GAT1, BAG1, BCAS2, BOD1L1, C1QA, C1QC, C4BPA, CAD, CCDC43, CCL14, CCS, CDSN, CHID1, COL6A2, COMMD4, COPG2, COX15, COXFA4, CPB2, CPNE1, CPXM1, CTSL, CTSZ, CXCL2, CYB5R3, DAB2, DBN1, DCUN1D1, DDOST, DNPH1, DPYS, DYNC1H1, ECM1, EDC4, EFTUD2, EIF4G3, ELP1, ENO2, EPHB3, FADS2, FAM162A, FDX1, FER, FGA, FGB, FGFR1, FKBP10, FKBP11, FOXRED2, FRZB, FUNDC2, GCDH, GIPC1, GNA11, GNMT, GNPNAT1, GSTA2, GXYLT1, HBE1, HDGFL2, HGD, HNRNPL, HSD17B12, HSPB7, IARS2, IDH3B, IFIT3, IMPG2, INO80D, IRAG1, IRF2BPL, ITGA2, ITIH1, ITPKB, JCHAIN, KLK1, KRT80, LECT2, LEO1, LRG1, LRRC57, LYZ, MAVS, MBLAC1, MBOAT2, MCM3, MELTF, MFAP5, MFGE8, MGST1, MMP2, MOB3A, MT-CO3, MT1A, MT1E, MTHFR, MUC13, MYH9, MYO1C, MYOD1, NCAM1, NECTIN3, NHERF2, NHP2, NIPSNAP3A, NMT1, NOP2, NRDC, NSDHL, NUCB1, NUDT14, NUP210, ODF2, OGFR, OMD, PDCD7, PDHA1, PFDN4, PFKP, PHB1, PLGRKT, PLXNB2, POR, PPIL4, PPP1R12B, PPP1R12C, PROZ, PRPF38A, PRRC2C, PSAP, PTER, PTGDS, PTK2, QKI, RABEPK, RBM14, REEP3, RNMT, RSRC2, SAA2, SACM1L, SAP18, SCRN3, SCUBE2, SDC1, SDCBP, SEC22B, SEL1L, SEPTIN5, SERPINC1, SF3B6, SIRT5, SKIC8, SLC44A2, SMAD4, SMPDL3A, SNRPC, SORBS3, SPCS3, SRP9, SRRT, STX4, SULT1A1, SUMF2, TAP2, TBC1D17, TG, TGFBR3, TGM1, THNSL1, TIE1, TM9SF2, TMEM256, TMX1, TNS3, TRIO, TTC1, TXNL4A, UBTF, UQCRC2, USP15, VPS28, VTI1A, WNK1, YLPM1, ZNF354A
